Source: Rummagene, which extracts columns of genes from supplementary tables. Genes are given as human symbols even where the study used another organism, and not in the table's order.

Genes (10): CGGBP1, FTL, HNRNPH2, JAK3, KRT5, MEFV, MLH1, PGK1, PLOD1, SGMS2
Column: medscimonit-23-2042.nxml--Gene
Caption: 889 overlaps of them were found, and 40 of the overlaps are shown in **Table 1**  40 out of the overlapped genes in the promoter regionsSPIN3ACER2C1GALT1C1IL32KLK6USP21FAM13AKAZNNARG2DMAP1

Genes (10): ACHE, ADRA2C, ALDH3B1, GNAS, NCF4, OPRD1, PPIC, PRIM2, RPL24, SOD1
Column: medscimonit-23-2042.nxml--Unnamed_1
Caption: 889 overlaps of them were found, and 40 of the overlaps are shown in **Table 1**  40 out of the overlapped genes in the promoter regionsSPIN3ACER2C1GALT1C1IL32KLK6USP21FAM13AKAZNNARG2DMAP1

Genes (10): CFAP58, DNAJC7, GPX8, OR13D1, PHETA2, PLPPR5, SMAD1, SPOPL, TPST2, ZNF761
Column: medscimonit-23-2042.nxml--Unnamed_2
Caption: 889 overlaps of them were found, and 40 of the overlaps are shown in **Table 1**  40 out of the overlapped genes in the promoter regionsSPIN3ACER2C1GALT1C1IL32KLK6USP21FAM13AKAZNNARG2DMAP1

Genes (10): ACER2, C1GALT1C1, DMAP1, FAM13A, ICE2, IL32, KAZN, KLK6, SPIN3, USP21
Column: medscimonit-23-2042.nxml--Unnamed_3
Caption: 889 overlaps of them were found, and 40 of the overlaps are shown in **Table 1**  40 out of the overlapped genes in the promoter regionsSPIN3ACER2C1GALT1C1IL32KLK6USP21FAM13AKAZNNARG2DMAP1

Paper: PMC5419091
